Gene lists read by software from the paper's tables and supplementary files (Rummagene). Names were converted to human gene symbols, whatever the organism studied; row order is not kept.

Genes (19): ALK, BRAF, BRCA1, BRCA2, EGFR, ERBB2, FGFR2, FGFR3, KIT, KRAS, MET, NRAS, NTRK1, NTRK2, NTRK3, PDGFRA, PIK3CA, RET, ROS1
Column: fonc-11-801320.nxml--Immunotherapy-related_test_results
Caption: above two genes, no other common mutant genes were detected in this patient ( **Table 1**)  Results of the genetic mutation test of the patientDetection of geneImmunohistochemical analysis of PD-L1The mutation loadMicrosatellite analysisCD274 (PD-L1)PDCD1LG2 (PD-L2)MLH1MSH2/6POLD1POLEBRIP1TP53ATMATRCHEK2FANCARAD50PALB2CHEK1MRE11APBRM1MDM2/4DNMT3AJAK1/2PTENSTK11CCND1FGFR19FGF3/4

Genes (18): ATM, ATR, BRIP1, CCND1, CHEK1, CHEK2, DNMT3A, FANCA, MLH1, MRE11, PALB2, PBRM1, POLD1, POLE, PTEN, RAD50, STK11, TP53
Column: fonc-11-801320.nxml--Unnamed_4

Paper: PMC8821913
